Paper: PMC3376737
Source: Rummagene, which extracts columns of genes from supplementary tables. Genes are given as human symbols even where the study used another organism, and not in the table's order.

Column: rsob120068-s1.doc-0-Current_findings
Caption: Electronic supplementary material
Genes (5): TRPA1, TRPC1, TRPC3, TRPC6, TRPV4
